Paper: PMC7487040
Gene lists read by software from the paper's tables and supplementary files (Rummagene). Names were converted to human gene symbols, whatever the organism studied; row order is not kept.

Column: v1.xml-Table_1-Gene
Genes (11): DVL3 VANGL1 PRICKLE2 DACT1 DVL2 FZD6 NDUFA5 CELSR1 DVL1 SCRIB VANGL2

Column: v1.xml-Table_2-Gene
Genes (6): DVL2 FZD6 VANGL1 CELSR1 DACT1 SCRIB
